Paper: PMC10878397
Source: Rummagene, which extracts columns of genes from supplementary tables. Genes are given as human symbols even where the study used another organism, and not in the table's order.

Column: cb3c00427_si_001.pdf-2-Unnamed_0
Genes (11): HDAC5 HDAC7 HDAC4 HDAC1 HDAC3 HDAC6 HDAC10 HDAC2 HDAC11 HDAC8 HDAC9
